Source: Rummagene, which extracts columns of genes from supplementary tables. Genes are given as human symbols even where the study used another organism, and not in the table's order.

Genes (13): AGAP1 AR ARHGEF1 BIN1 ETV1 FGFR3 KLF6 LRP1B MAF NOTCH1 RECQL4 TARP TSC2
Column: 13039_2014_Article_81.nxml--Unnamed_7
Caption: Statistically significant smaller copy number alterations were identified and ranged from **3**  Summary of statistically significant smaller copy number alterations (p-value < = 0.05) and genes in the regionFGFR3ETV1RECQL4NOTCH1PTENTSC2MAFASPSCR1

Genes (8): ASPSCR1 ETV1 FGFR3 MAF NOTCH1 PTEN RECQL4 TSC2
Column: 13039_2014_Article_81.nxml--Unnamed_8

Paper: PMC4251858
